Paper: PMC13695242
Source: Rummagene, which extracts columns of genes from supplementary tables. Genes are given as human symbols even where the study used another organism, and not in the table's order.

Column: v1.xml-Table_3-Genes
Genes (10): ANPEP, CASP3, CLDN1, CLDN5, JAM2, LOC102723407, MUC2, OCLN, RPL4, TBP
